Source: Rummagene, which extracts columns of genes from supplementary tables. Genes are given as human symbols even where the study used another organism, and not in the table's order.

Genes (5): ACKR2, CENPX, DIO2, MAB21L3, UBA7
Column: peerj-12-17688-s001.xlsx-Proximate-Unnamed_0; peerj-12-17688-s002.xlsx-Mineral-Unnamed_0; peerj-12-17688-s003.xlsx-Antioxidant-Unnamed_0

Paper: PMC11318588
